Source: Rummagene, which extracts columns of genes from supplementary tables. Genes are given as human symbols even where the study used another organism, and not in the table's order.

Genes (16): ADA, BID, GLRX3, GSTO1, GSTP1, HBB, LMNB1, MCCC2, NDUFAF3, PARK7, PDIA3, PHGDH, PPID, PRDX3, TXNL1, VDAC2
Column: ECAM2015-475610.nxml--ID
Caption: candidate signaling pathways of 22 of their responsive proteins, identified by 2DE/MS analyses, in **Table 1**  Differentially expressed proteins in GHTT-treated Jurkat T cells identified using 2DE/MS analysisGDIR2GSTO1HBBPDIA3ADASERAECHMPARK7IDHCLTOR3LMNB1GSTP1VDAC2RM39MCCBTXNL1C3orf60BIDPRDX3PPIDGLRX3NDUA5

Paper: PMC4628672
